Source: Rummagene, which extracts columns of genes from supplementary tables. Genes are given as human symbols even where the study used another organism, and not in the table's order.

Genes (32): ACTL6A, ACTR8, AP5Z1, BRCA2, CDK2, CHAF1A, DCAF8, DCLRE1B, DDB2, EEPD1, ERCC5, EXO5, FANCI, FBH1, GTF2H2, MAD2L2, MLH1, NTHL1, OGG1, OTUB1, PNKP, POLD2, POLI, POLM, PRPF19, RAD9A, REXO4, RFC1, RFWD3, RNF168, TP53, XRCC5
Column: nihms-1763210.nxml--Gene_symbol
Caption: acetylation, and their gene products are involved in a many essential DNA repair pathways (**Table 1**)  DNA repair genes with increased H3K9 acetylation at promoter regions in SCA7 266Q knockin miceACTL6AACTR8AP5Z1BRCA2CDK2CHAF1ADCLRE1BDCAF8DDB2EEPD1ERCC5EXO5FANCIFBXO18GTF2H2MAD2L2MLH1NTHL1OGG1OTUB1PNKPPOLD2POLIPOLMPRPF19RAD9AREXO4RFC1RFWD3RNF168SLX1bTRP53XRCC5

Genes (81): BHLHE40, CENPB, CREB1, CREB3, CREB3L1, CTCF, E2F1, E2F3, E2F4, E2F6, E2F7, E2F8, EGR1, EGR2, EGR3, EGR4, EHF, ELF1, ELF3, ELF4, ELF5, ELK1, ELK3, ELK4, ERF, ERG, ESR1, ETS1, ETV1, ETV2, ETV3, ETV4, ETV5, ETV6, FEV, FLI1, GABPA, GCM1, GLI2, GLIS1, GLIS2, GLIS3, GMEB2, HES7, HEY1, HEY2, HINFP, INSM1, KLF13, KLF14, KLF16, KLF5, MAX, MLX, NFKB1, NRF1, PAX1, PAX9, PLAG1, SP1, SP2, SP3, SP4, SP8, SPDEF, SPI1, TFAP2A, TFAP2B, TFAP2C, TFE3, THAP1, XBP1, ZBED1, ZBTB33, ZBTB7A, ZBTB7B, ZBTB7C, ZIC1, ZIC3, ZIC4, ZNF740
Column: NIHMS1763210-supplement-2.xlsx-TFs-PolyQ_PSCAN
Caption: mice, with only 31 H3K9ac gene promoter peaks increased in WT mice (Figure S1C, **Data S1**)

Paper: PMC8710427
